Paper: PMC13733417
Source: Rummagene, which extracts columns of genes from supplementary tables. Genes are given as human symbols even where the study used another organism, and not in the table's order.

Column: Table3.xlsx-DESeq_result-Ensembl_Gene_ID
Genes (914): ABHD2, ABTB1, ACAP2, ACOX1, ACSL1, ACTB, ACTG1, ACTN1, ACTN4, ACTR2, ACTR3, ADA2, ADAM10, ADAM19, ADAM8, ADAR, ADCY7, ADD1, ADD3, ADGRE2, ADGRE5, ADIPOR1, AFF1, AGO2, AGO4, AGTPBP1, AHNAK, AKAP13, AKNA, ALAS2, ALOX5, ALPL, ANK1, ANKRD11, ANKRD13A, ANKRD44, ANPEP, ANXA1, ANXA11, ANXA6, AP2A1, AP2B1, AP2M1, AP5B1, APAF1, APBB1IP, APLP2, APOBR, APOL6, AQP9, ARAP1, ARF1, ARHGAP25, ARHGAP26, ARHGAP27, ARHGAP30, ARHGAP45, ARHGAP9, ARHGDIB, ARHGEF1, ARHGEF12, ARHGEF2, ARID1A, ARPC2, ARPC5, ARRB2, ARRDC3, ASAH1, ASAP1, ASCC2, ASH1L, ATF7IP, ATG16L2, ATM, ATP11A, ATP11B, ATP1A1, ATP2A3, ATP2B4, ATP5F1B, ATP6V1B2, B2M, B4GALT5, BACH1, BAG1, BAG6, BASP1, BAZ1A, BAZ2A, BCL2L1, BCL6, BIN2, BIRC6, BLTP1, BLTP2, BNIP3L, BOD1L1, BPGM, BPTF, BRD2, BRD4, BSG, BTF3, BTG1, BTG2, C16orf54, C5AR1, C9orf78, CA1, CAB39, CALM1, CALM3, CALR, CANX, CAP1, CAPZA1, CAPZB, CARD8, CASC3, CASP4, CBL, CCL5, CCND3, CCNI, CD14, CD163, CD37, CD4, CD44, CD46, CD53, CD55, CD74, CD93, CDC42, CDC42EP3, CDC42SE1, CDC42SE2, CDV3, CEBPB, CELF2, CEMIP2, CEP350, CFL1, CFLAR, CHD2, CHST15, CLIC1, CLTC, CMIP, CMTM6, CNBP, CNN2, CNOT1, COPA, CORO1A, COTL1, CPD, CPPED1, CR1, CREB5, CREBBP, CRISPLD2, CSDE1, CSF2RB, CSF3R, CSK, CTDSP1, CTDSP2, CTSB, CTSS, CTSZ, CUX1, CX3CR1, CXCR1, CXCR2, CXCR4, CYBA, CYBB, CYFIP2, CYLD, CYRIB, CYTH1, CYTH4, DAZAP2, DBNL, DCAF12, DCP2, DDX17, DDX3X, DDX5, DDX6, DDX60L, DENND3, DENND4A, DENND5A, DIAPH1, DICER1, DIP2B, DMTN, DNM2, DOCK11, DOCK2, DOCK5, DOCK8, DOK3, DPYD, DTX3L, DUSP1, DYNC1H1, DYRK1A, DYSF, ECE1, EEF1A1, EEF1D, EEF2, EFHD2, EHBP1L1, EHD1, EIF1, EIF2AK1, EIF2S3, EIF3A, EIF4B, EIF4EBP2, EIF4G1, EIF4G2, ELF1, ENO1, EP300, EPB41, ERBIN, ERGIC1, ETS1, EVI2B, F13A1, F5, FAM117A, FAM120A, FBXL5, FBXO7, FCGR2A, FCGR3A, FCGR3B, FCMR, FCN1, FECH, FERMT3, FGD3, FGL2, FGR, FKBP5, FKBP8, FLI1, FLII, FLNA, FLOT2, FMNL1, FNBP1, FOSL2, FOXN3, FOXO3, FPR1, FPR2, FRAT2, FTH1, FTL, FURIN, FYB1, GAB2, GABARAPL2, GAPDH, GAS7, GBP2, GBP5, GCA, GDI2, GIT2, GLG1, GLUL, GMFG, GMIP, GNA13, GNAI2, GNAS, GNB1, GNB2, GNS, GPSM3, GPX1, GRB2, GRINA, GRK2, GRK6, GRN, GSPT1, GUCD1, GUK1, GYPC, H3-3A, H3-3B, HAPSTR1, HBB, HCK, HCLS1, HDGF, HDLBP, HECA, HECTD4, HEMGN, HERC1, HIPK1, HIPK2, HIPK3, HK1, HK3, HLA-A, HLA-B, HLA-C, HLA-DPA1, HLA-DRA, HLA-DRB1, HLA-E, HLA-F, HNRNPA1, HNRNPA2B1, HNRNPC, HNRNPK, HNRNPU, HNRNPUL1, HRH2, HSP90AA1, HSP90AB1, HSPA8, HUWE1, ICAM3, IFI16, IFITM2, IFNGR1, IFNGR2, IGF1R, IGF2R, IGSF6, IKZF1, IKZF3, IL10RA, IL16, IL17RA, IL1R2, IL4R, IL6R, IL7R, INPP5D, IQGAP1, IQGAP2, IQSEC1, IRAK3, IRF1, ITGA4, ITGA5, ITGAL, ITGAM, ITGAX, ITGB1, ITGB2, ITM2B, JAK1, JAK3, JAML, JMJD1C, JUNB, KAT2B, KAT6A, KCNJ15, KCTD12, KDM2A, KDM3B, KDM4B, KDM5A, KDM6B, KDM7A, KIAA0040, KIAA0513, KIDINS220, KIF21B, KLF13, KLF2, KLF3, KLF6, KMT2A, KMT2C, KMT2D, KMT2E, KPNB1, LAMP2, LAPTM5, LARP1, LASP1, LBR, LCP1, LCP2, LILRB2, LILRB3, LIMD2, LIMK2, LITAF, LNPEP, LPGAT1, LPIN2, LRP1, LRP10, LRRFIP1, LRRK2, LSP1, LTA4H, LYN, LYST, LYZ, MACF1, MACROH2A1, MAP2K3, MAP3K1, MAP3K2, MAP3K3, MAP4K4, MAPK1, MAPK14, MARCHF6, MARCHF8, MARF1, MAST3, MBNL1, MBNL3, MBOAT7, MBP, MCL1, MCTP2, MED13, MED13L, MEFV, MEGF9, MGAM, MGAT1, MICAL2, MIDN, MIMS2, MKNK2, MKRN1, MLLT6, MME, MMP25, MMP9, MNDA, MOB1A, MOB3A, MORC3, MPEG1, MPP1, MSL1, MSN, MSRB1, MTMR3, MTPN, MVP, MX2, MXD1, MXI1, MYADM, MYCBP2, MYD88, MYH9, MYL12A, MYL6, MYO1F, MYO1G, MYO9B, NABP1, NADK, NAMPT, NAP1L1, NBEAL2, NBR1, NCF1, NCF2, NCKAP1L, NCOA1, NCOA2, NCOA3, NCOA4, NCOR1, NFAM1, NFE2, NHSL2, NIBAN1, NIN, NIPBL, NLRC5, NLRP1, NOTCH1, NOTCH2, NRDC, NRGN, NSD1, NSD3, NUFIP2, NUMA1, NUMB, NUP210, NUP50, NUP98, OAZ1, OGA, OGFRL1, OGT, OPTN, OS9, OSBPL8, P2RY13, P4HB, PABPC1, PACS1, PADI2, PAG1, PAK2, PAPOLA, PARP14, PARP4, PARP8, PCBP1, PCBP2, PCNX1, PECAM1, PFN1, PGD, PGK1, PHC2, PHC3, PHF3, PHOSPHO1, PICALM, PIK3AP1, PIK3CD, PIK3R5, PIM1, PIP4K2A, PJA2, PKM, PLBD1, PLCB2, PLCG2, PLEC, PLEK, PLEKHA2, PLXDC2, PLXNC1, PNRC1, POLR2A, PPBP, PPIA, PPM1A, PPP1R12A, PPP1R18, PPP1R9B, PPP2R5C, PPP6R1, PPT1, PRDM2, PRDX6, PREX1, PRF1, PRKAR1A, PRKCB, PRKCD, PRKDC, PRMT2IP, PRPF8, PRRC2A, PRRC2C, PSAP, PSD4, PSMF1, PTAFR, PTBP3, PTEN, PTK2B, PTMA, PTP4A2, PTPN6, PTPRC, PTPRE, PTPRJ, PUM2, PXN, PYGL, QKI, R3HDM4, RAB11FIP1, RAB31, RAB3D, RAB7A, RAC2, RACK1, RAD21, RAF1, RALGAPA2, RANBP2, RAPGEF1, RASSF2, RASSF3, RASSF5, RBL2, RBM33, RBM38, RBM39, RC3H1, RCSD1, RERE, RESF1, RGS2, RHOA, RHOG, RICTOR, RIN3, RIOK3, RIPOR2, RMND5A, RNF10, RNF11, RNF149, RNF213, RNF24, ROCK1, RPL10, RPL10A, RPL11, RPL12, RPL13, RPL13A, RPL14, RPL15, RPL18, RPL18A, RPL19, RPL21, RPL23, RPL23A, RPL27A, RPL28, RPL29, RPL3, RPL30, RPL31, RPL32, RPL34, RPL35A, RPL37A, RPL4, RPL41, RPL5, RPL6, RPL7, RPL7A, RPL8, RPL9, RPLP0, RPLP1, RPLP2, RPS11, RPS12, RPS14, RPS15, RPS16, RPS18, RPS19, RPS2, RPS20, RPS23, RPS24, RPS25, RPS27, RPS27A, RPS3, RPS3A, RPS4X, RPS6, RPS6KA1, RPS7, RPS8, RPS9, RPSA, RTN3, RXRA, S100A11, S100A4, S100A6, S100A8, S100A9, SAMHD1, SARAF, SASH3, SAT1, SBNO2, SCAF11, SDCBP, SEC14L1, SEC16A, SELL, SELPLG, SEMA4D, SEPTIN9, SERF2, SERINC1, SERPINA1, SERPINB1, SESN3, SETD1B, SETD2, SETX, SF1, SF3A1, SF3B1, SFT2D2, SH3BGRL3, SH3BP2, SH3KBP1, SHISA5, SHKBP1, SIAH2, SIPA1L1, SIRPA, SLA, SLC11A1, SLC12A6, SLC25A37, SLC25A39, SLC2A3, SLC38A1, SLC43A2, SLC44A2, SLC4A1, SLC6A6, SLFN5, SMAP2, SMARCA2, SMCHD1, SMG1, SNCA, SNRK, SNRNP200, SNX27, SON, SORL1, SORT1, SP1, SP100, SP110, SP3, SPECC1, SPEN, SPI1, SPN, SPOCK2, SPTAN1, SPTBN1, SPTLC2, SRGN, SRRM2, SSH2, ST3GAL1, ST6GAL1, STAG2, STAT1, STAT3, STAT5B, STAT6, STEAP4, STK10, STK17B, STK38, STK4, STK40, STOM, STRADB, SULF2, SULT1B1, SUN2, SUSD6, SVIL, SYK, SYNE1, SYNE2, TAB2, TACC1, TAGAP, TAGLN2, TALDO1, TAOK1, TAP1, TAPBP, TBC1D14, TBXAS1, TCP11L2, TENT5C, TET2, TET3, TGFB1, TGFBR2, TGOLN2, THBS1, THEMIS2, THRAP3, TIMP2, TKT, TLE3, TLE5, TLN1, TLR1, TLR2, TLR4, TLR8, TMBIM6, TMEM127, TMEM154, TMSB10, TMSB4X, TNFAIP2, TNFRSF10C, TNFRSF1A, TNFRSF1B, TNIP1, TNRC18, TNRC6B, TNS1, TPM3, TPM4, TPR, TPT1, TRAK2, TRANK1, TREM1, TRIM22, TRIM25, TRIM58, TRIP12, TRRAP, TSC22D3, TSPAN14, TTN, TUBB1, TUT7, TXNIP, TYROBP, UBA1, UBA52, UBB, UBC, UBE2D3, UBE2H, UBN1, UBR2, UBR4, UBR5, UBXN6, UCP2, UHMK1, UNC13D, USP15, USP32, USP34, USP7, USP9X, UTRN, VASP, VCAN, VCL, VCP, VIM, VMP1, VNN2, VPS13B, VPS13C, VPS13D, VSIR, WAC, WAS, WASF2, WBP2, WDFY3, WDFY4, WDR1, WDR26, WDR82, WIPF1, WNK1, XPO6, XRCC5, XRN1, YBX1, YBX3, YOD1, YPEL3, YWHAB, YWHAZ, ZC3HAV1, ZDHHC18, ZEB2, ZFP36, ZFP36L1, ZFP36L2, ZNF106, ZNF217, ZNFX1, ZYX, ZZEF1

Column: Table3.xlsx-DESeq_result-Gene_name
Genes (924): ABHD2, ABTB1, ACAP2, ACOX1, ACSL1, ACTB, ACTG1, ACTN1, ACTN4, ACTR2, ACTR3, ADA2, ADAM10, ADAM19, ADAM8, ADAR, ADCY7, ADD1, ADD3, ADGRE2, ADGRE5, ADIPOR1, AFF1, AGO2, AGO4, AGTPBP1, AHNAK, AKAP13, AKNA, ALAS2, ALOX5, ALPL, ANK1, ANKRD11, ANKRD13A, ANKRD44, ANPEP, ANXA1, ANXA11, ANXA6, AP2A1, AP2B1, AP2M1, AP5B1, APAF1, APBB1IP, APLP2, APOBR, APOL6, AQP9, ARAP1, ARF1, ARHGAP25, ARHGAP26, ARHGAP27, ARHGAP30, ARHGAP45, ARHGAP9, ARHGDIB, ARHGEF1, ARHGEF12, ARHGEF2, ARID1A, ARPC2, ARPC5, ARRB2, ARRDC3, ASAH1, ASAP1, ASCC2, ASH1L, ATF7IP, ATG16L2, ATM, ATP11A, ATP11B, ATP1A1, ATP2A3, ATP2B4, ATP5F1B, ATP6V1B2, B2M, B4GALT5, BACH1, BAG1, BAG6, BASP1, BAZ1A, BAZ2A, BCL2L1, BCL6, BIN2, BIRC6, BLTP1, BLTP2, BNIP3L, BOD1L1, BPGM, BPTF, BRD2, BRD4, BSG, BTF3, BTG1, BTG2, C16orf54, C5AR1, C9orf78, CA1, CAB39, CALM1, CALM3, CALR, CANX, CAP1, CAPZA1, CAPZB, CARD8, CASC3, CASP4, CAST, CBL, CCL5, CCND3, CCNI, CD14, CD163, CD37, CD4, CD44, CD46, CD53, CD55, CD74, CD93, CDC42, CDC42EP3, CDC42SE1, CDC42SE2, CDV3, CEBPB, CELF2, CEMIP2, CEP350, CFL1, CFLAR, CHD2, CHST15, CLIC1, CLTC, CMIP, CMTM6, CNBP, CNN2, CNOT1, COPA, CORO1A, COTL1, CPD, CPPED1, CR1, CREB5, CREBBP, CRISPLD2, CSDE1, CSF2RB, CSF3R, CSK, CTDSP1, CTDSP2, CTSB, CTSS, CTSZ, CUX1, CX3CR1, CXCR1, CXCR2, CXCR4, CYBA, CYBB, CYFIP2, CYLD, CYRIB, CYTH1, CYTH4, DAZAP2, DBNL, DCAF12, DCP2, DDX17, DDX3X, DDX5, DDX6, DDX60L, DENND3, DENND4A, DENND5A, DIAPH1, DICER1, DIP2B, DMTN, DNM2, DOCK11, DOCK2, DOCK5, DOCK8, DOK3, DPYD, DTX3L, DUSP1, DYNC1H1, DYRK1A, DYSF, ECE1, EEF1A1, EEF1D, EEF2, EFHD2, EHBP1L1, EHD1, EIF1, EIF2AK1, EIF2S3, EIF3A, EIF4B, EIF4EBP2, EIF4G1, EIF4G2, ELF1, ENO1, EP300, EPB41, ERBIN, ERGIC1, ETS1, EVI2B, F13A1, F5, FAM117A, FAM120A, FBXL5, FBXO7, FCGR2A, FCGR3A, FCGR3B, FCMR, FCN1, FECH, FERMT3, FGD3, FGL2, FGR, FKBP5, FKBP8, FLI1, FLII, FLNA, FLOT2, FMNL1, FNBP1, FOSL2, FOXN3, FOXO3, FPR1, FPR2, FRAT2, FTH1, FTL, FURIN, FYB1, GAB2, GABARAPL2, GAPDH, GAS7, GBP2, GBP5, GCA, GDI2, GIT2, GLG1, GLUL, GMFG, GMIP, GNA13, GNAI2, GNAS, GNB1, GNB2, GNS, GPSM3, GPX1, GRB2, GRINA, GRK2, GRK6, GRN, GSPT1, GUCD1, GUK1, GYPC, H3-3A, H3-3B, HAPSTR1, HBB, HCK, HCLS1, HDGF, HDLBP, HECA, HECTD4, HEMGN, HERC1, HIPK1, HIPK2, HIPK3, HK1, HK3, HLA-A, HLA-B, HLA-C, HLA-DPA1, HLA-DRA, HLA-DRB1, HLA-E, HLA-F, HNRNPA1, HNRNPA2B1, HNRNPC, HNRNPK, HNRNPU, HNRNPUL1, HRH2, HSP90AA1, HSP90AB1, HSPA8, HUWE1, ICAM3, IFI16, IFITM2, IFNGR1, IFNGR2, IGF1R, IGF2R, IGSF6, IKZF1, IKZF3, IL10RA, IL16, IL17RA, IL1R2, IL4R, IL6R, IL7R, INPP5D, IQGAP1, IQGAP2, IQSEC1, IRAK3, IRF1, ITGA4, ITGA5, ITGAL, ITGAM, ITGAX, ITGB1, ITGB2, ITM2B, JAK1, JAK3, JAML, JMJD1C, JUNB, KAT2B, KAT6A, KCNJ15, KCTD12, KDM2A, KDM3B, KDM4B, KDM5A, KDM6B, KDM7A, KIAA0040, KIAA0513, KIDINS220, KIF21B, KLF13, KLF2, KLF3, KLF6, KMT2A, KMT2C, KMT2D, KMT2E, KPNB1, LAMP2, LAPTM5, LARP1, LASP1, LBR, LCP1, LCP2, LILRB2, LILRB3, LIMD2, LIMK2, LITAF, LNPEP, LPGAT1, LPIN2, LRP1, LRP10, LRRFIP1, LRRK2, LSP1, LTA4H, LYN, LYST, LYZ, MACF1, MACROH2A1, MAP2K3, MAP3K1, MAP3K2, MAP3K3, MAP4K4, MAPK1, MAPK14, MARCHF6, MARCHF8, MARF1, MAST3, MBNL1, MBNL3, MBOAT7, MBP, MCL1, MCTP2, MED13, MED13L, MEFV, MEGF9, MGAM, MGAT1, MICAL2, MIDN, MIMS2, MKNK2, MKRN1, MLLT6, MME, MMP25, MMP9, MNDA, MOB1A, MOB3A, MORC3, MPEG1, MPP1, MSL1, MSN, MSRB1, MT-ATP6, MT-CO1, MT-CO2, MT-CO3, MT-CYB, MT-ND1, MT-ND2, MT-ND4, MT-ND5, MTMR3, MTPN, MVP, MX2, MXD1, MXI1, MYADM, MYCBP2, MYD88, MYH9, MYL12A, MYL6, MYO1F, MYO1G, MYO9B, NABP1, NADK, NAMPT, NAP1L1, NBEAL2, NBR1, NCF1, NCF2, NCKAP1L, NCOA1, NCOA2, NCOA3, NCOA4, NCOR1, NFAM1, NFE2, NHSL2, NIBAN1, NIN, NIPBL, NLRC5, NLRP1, NOTCH1, NOTCH2, NRDC, NRGN, NSD1, NSD3, NUFIP2, NUMA1, NUMB, NUP210, NUP50, NUP98, OAZ1, OGA, OGFRL1, OGT, OPTN, OS9, OSBPL8, P2RY13, P4HB, PABPC1, PACS1, PADI2, PAG1, PAK2, PAPOLA, PARP14, PARP4, PARP8, PCBP1, PCBP2, PCNX1, PECAM1, PFN1, PGD, PGK1, PHC2, PHC3, PHF3, PHOSPHO1, PICALM, PIK3AP1, PIK3CD, PIK3R5, PIM1, PIP4K2A, PJA2, PKM, PLBD1, PLCB2, PLCG2, PLEC, PLEK, PLEKHA2, PLXDC2, PLXNC1, PNRC1, POLR2A, PPBP, PPIA, PPM1A, PPP1R12A, PPP1R18, PPP1R9B, PPP2R5C, PPP6R1, PPT1, PRDM2, PRDX6, PREX1, PRF1, PRKAR1A, PRKCB, PRKCD, PRKDC, PRMT2IP, PRPF8, PRRC2A, PRRC2C, PSAP, PSD4, PSMF1, PTAFR, PTBP3, PTEN, PTK2B, PTMA, PTP4A2, PTPN6, PTPRC, PTPRE, PTPRJ, PUM2, PXN, PYGL, QKI, R3HDM4, RAB11FIP1, RAB31, RAB3D, RAB7A, RAC2, RACK1, RAD21, RAF1, RALGAPA2, RANBP2, RAPGEF1, RASSF2, RASSF3, RASSF5, RBL2, RBM33, RBM38, RBM39, RC3H1, RCSD1, RERE, RESF1, RGS2, RHOA, RHOG, RICTOR, RIN3, RIOK3, RIPOR2, RMND5A, RNF10, RNF11, RNF149, RNF213, RNF24, ROCK1, RPL10, RPL10A, RPL11, RPL12, RPL13, RPL13A, RPL14, RPL15, RPL18, RPL18A, RPL19, RPL21, RPL23, RPL23A, RPL27A, RPL28, RPL29, RPL3, RPL30, RPL31, RPL32, RPL34, RPL35A, RPL37A, RPL4, RPL41, RPL5, RPL6, RPL7, RPL7A, RPL8, RPL9, RPLP0, RPLP1, RPLP2, RPS11, RPS12, RPS14, RPS15, RPS16, RPS18, RPS19, RPS2, RPS20, RPS23, RPS24, RPS25, RPS27, RPS27A, RPS3, RPS3A, RPS4X, RPS6, RPS6KA1, RPS7, RPS8, RPS9, RPSA, RTN3, RXRA, S100A11, S100A4, S100A6, S100A8, S100A9, SAMHD1, SARAF, SASH3, SAT1, SBNO2, SCAF11, SDCBP, SEC14L1, SEC16A, SELL, SELPLG, SEMA4D, SEPTIN9, SERF2, SERINC1, SERPINA1, SERPINB1, SESN3, SETD1B, SETD2, SETX, SF1, SF3A1, SF3B1, SFT2D2, SH3BGRL3, SH3BP2, SH3KBP1, SHISA5, SHKBP1, SIAH2, SIPA1L1, SIRPA, SLA, SLC11A1, SLC12A6, SLC25A37, SLC25A39, SLC2A3, SLC38A1, SLC43A2, SLC44A2, SLC4A1, SLC6A6, SLFN5, SMAP2, SMARCA2, SMCHD1, SMG1, SNCA, SNRK, SNRNP200, SNX27, SON, SORL1, SORT1, SP1, SP100, SP110, SP3, SPECC1, SPEN, SPI1, SPN, SPOCK2, SPTAN1, SPTBN1, SPTLC2, SRGN, SRRM2, SSH2, ST3GAL1, ST6GAL1, STAG2, STAT1, STAT3, STAT5B, STAT6, STEAP4, STK10, STK17B, STK38, STK4, STK40, STOM, STRADB, SULF2, SULT1B1, SUN2, SUSD6, SVIL, SYK, SYNE1, SYNE2, TAB2, TACC1, TAGAP, TAGLN2, TALDO1, TAOK1, TAP1, TAPBP, TBC1D14, TBXAS1, TCP11L2, TENT5C, TET2, TET3, TGFB1, TGFBR2, TGOLN2, THBS1, THEMIS2, THRAP3, TIMP2, TKT, TLE3, TLE5, TLN1, TLR1, TLR2, TLR4, TLR8, TMBIM6, TMEM127, TMEM154, TMSB10, TMSB4X, TNFAIP2, TNFRSF10C, TNFRSF1A, TNFRSF1B, TNIP1, TNRC18, TNRC6B, TNS1, TPM3, TPM4, TPR, TPT1, TRAK2, TRANK1, TREM1, TRIM22, TRIM25, TRIM58, TRIP12, TRRAP, TSC22D3, TSPAN14, TTN, TUBB1, TUT7, TXNIP, TYROBP, UBA1, UBA52, UBB, UBC, UBE2D3, UBE2H, UBN1, UBR2, UBR4, UBR5, UBXN6, UCP2, UHMK1, UNC13D, USP15, USP32, USP34, USP7, USP9X, UTRN, VASP, VCAN, VCL, VCP, VIM, VMP1, VNN2, VPS13B, VPS13C, VPS13D, VSIR, WAC, WAS, WASF2, WBP2, WDFY3, WDFY4, WDR1, WDR26, WDR82, WIPF1, WNK1, XPO6, XRCC5, XRN1, YBX1, YBX3, YOD1, YPEL3, YWHAB, YWHAZ, ZC3HAV1, ZDHHC18, ZEB2, ZFP36, ZFP36L1, ZFP36L2, ZNF106, ZNF217, ZNFX1, ZYX, ZZEF1
